Gene lists read by software from the paper's tables and supplementary files (Rummagene). Names were converted to human gene symbols, whatever the organism studied; row order is not kept.

Genes (5): HSPD1 RPL4 EEF1A1 HSPA1A RPS23
Column: pone.0191380.s001.docx-0-Gene_Symbol
Caption: **S1 Table**  Candidate target and reference genes evaluated in this study with primer sequences and annealing temperature (Ta).(DOCX)  Click here for additional data file

Paper: PMC5764454
